Paper: PMC9850088 (part 1 of 3)
Source: Rummagene, which extracts columns of genes from supplementary tables. Genes are given as human symbols even where the study used another organism, and not in the table's order.

Column: DataSheet7.XLSX-same_direction_colon-Human_gene_stable_ID_x; DataSheet7.XLSX-same_direction_colon-Human_gene_name_x; DataSheet7.XLSX-same_direction_blood-Human_gene_stable_ID_y; DataSheet7.XLSX-same_direction_blood-Human_gene_name_y
Caption: Click here for additional data file
Genes (180): LCP1, TRPS1, IGSF6, ALOX5, ENTPD3, MEFV, NT5C2, FNDC3B, MYO1F, CRISPLD2, CD244, C3, B4GALT6, STK40, ALAS1, FMNL1, CHST11, TNFAIP6, GPC1, GPNMB, SBNO2, CKAP4, HK3, CD300LB, IER3, RIPOR2, STAT3, SEZ6L2, PTGER2, HIP1, SPI1, S100A11, IL1B, C1QC, AMBP, GAB2, HDC, SLC7A11, PTPN1, C5AR1, ASPRV1, MVP, FGR, NDST1, TGFBI, VCAN, DMXL2, F5, OAS2, DHRS9, HMOX1, CYSTM1, LCN2, CARD9, PLA2G7, P2RY13, NCF4, TBKBP1, FABP5, NLRP3, ARID3A, ASNS, IL36G, DGAT2, RAB44, CPNE2, ARG2, RND1, TNFRSF1A, SLC6A6, CSF3R, PIWIL2, RNF144A, S100A8, GPAT3, CFP, TRPM2, PLIN5, CRTAC1, FLOT2, MSN, KIAA0513, THBS1, GCNT2, ALOX5AP, ARRB2, C19orf38, CXCR2, TGM1, CLEC4D, TLR2, JAK3, CD14, EPS8, TREM1, LRRC25, CSF2RA, MCEMP1, CHI3L1, CD44, STEAP4, SNTB2, ACOD1, IL1R2, IL4R, GGT5, G0S2, C1QB, MMP25, CLEC4E, CD177, FGL2, NTNG2, SLC11A1, PIK3R6, OLFML2B, EMILIN2, SELPLG, SEMA6B, SLPI, THEMIS2, RASGRP4, APOBR, CLEC5A, FPR1, ARAP3, SOAT2, XDH, PROK2, ADAMTSL4, CEBPD, NOS2, SOCS3, ATP11A, NFKBIZ, ADAM8, PLAUR, KCNN3, HRH2, GSDME, LRG1, NFIL3, TNFSF14, RAB6B, IL18RAP, CLEC6A, NFAM1, PYGL, BCL6, TCF24, MOV10, CLSTN3, CELSR3, PADI4, ITGAL, SLC15A3, NLRP12, OSM, FBXL5, SLC2A6, TARM1, TMEM38B, ARHGAP24, MMP8, TMEM176B, TYROBP, FES, NEB, TACSTD2, PRR5L, ENTPD1, LMTK1, FLOT1, CNTNAP1, ANKRD33B, BST1, PTAFR, GLIPR2, ADGRG3, TNFAIP2

Column: DataSheet7.XLSX-opposite_direction_colon-Human_gene_stable_ID_x; DataSheet7.XLSX-opposite_direction_colon-Human_gene_name_x; DataSheet7.XLSX-opposite_direction_blood-Human_gene_stable_ID_y; DataSheet7.XLSX-opposite_direction_blood-Human_gene_name_y
Caption: Click here for additional data file
Genes (21): PNPLA1, PI16, OSGIN1, PALM, GCA, CCR3, TRIM15, SORL1, SLC40A1, ACP3, PPP1R3B, TBC1D2, ADAM15, FHIP1B, MCL1, DGKH, CADM3, ST3GAL4, SFXN5, ATG7, LIPG

Column: DataSheet1.XLSX-Primers-Unnamed_1
Caption: Click here for additional data file
Genes (16): S100A9, ADGRG3, HK3, NLRP12, SPI1, LRG1, PLIN5, PROK2, SOCS3, OSM, CFP, SLC11A1, ALOX5AP, S100A8, CKAP4, FPR2

Column: DataSheet9.XLSX-Total_same_dir_mouse_human-Human_gene_ID
Caption: Click here for additional data file
Genes (1410): TACR1, FYB1, LRP8, EDN1, CD27, SEC61A1, COL3A1, DHRS9, TRPV1, PTAFR, SLC4A4, SLC6A6, KCNAB2, FHIP1B, TUBB2A, EHD3, CREM, CELF2, RNF19B, RNF183, INSIG2, FCGR3A, MASP1, TRPC4, KRT80, ADAM28, ARHGEF37, EDNRA, CA2, NAALADL1, IL33, NPR1, FAM3B, ATF7IP2, GPR162, DIO2, VNN1, NLRC5, CFAP54, PSTPIP2, ALDH1A3, CD3G, FNDC3B, PANK1, ITGAM, MAN1C1, LPAR3, SH3PXD2B, FMNL1, NRCAM, TSGA10, CAMK1D, SPIRE1, ADAMTS6, SPATS2, EOMES, PSMB10, MPEG1, KLK15, SERPINB9, ENPP5, TFEC, JAZF1, CYSLTR1, SLC25A37, IL5RA, NUMBL, RGS2, RRAGD, PLAAT3, RNF43, ZNF704, FKBP10, ITGA2, SPOPL, ARHGAP18, AGAP2, KIF21B, NCCRP1, ABCC9, HOXB2, ZNF831, MACROD2, LRRC8B, GABRE, WTIP, SAMSN1, SLC16A2, FGR, IFIT2, BCL2L14, NRP1, COL5A2, SPATA13, CD40, TBC1D10C, ATP9A, ATP2C2, STEAP4, GFOD1, KCNF1, PTGES, ADAMTS12, TDRD3, CXCL16, RASEF, MAOB, GPR65, IL7R, MMD, TPCN1, SDF2L1, SOCS1, MGP, NFKBIZ, SLC26A3, RHBDF2, ELMO1, ZNRF3, CD244, ACOD1, SEMA4F, NDRG2, C5AR1, EVL, FBXO2, TC2N, ELK3, PROK2, NUCB2, AKAP12, RASGRF2, PDE10A, ARHGAP30, HDAC7, TRDMT1, MYO1F, CD53, LAPTM5, HCLS1, TIFA, TREM1, TNFAIP6, SLCO4A1, CD3E, DOC2B, TYROBP, SLC4A2, NXPE4, TSPAN12, USP18, THEMIS2, CGREF1, SIPA1, GPSM3, TTLL6, EFEMP2, SELPLG, MDK, DHH, VIM, MMP9, PLXND1, A2M, ACSS2, PGS1, VDR, NAAA, ADORA2A, MMP2, PTGIR, GSTM4, RORC, H2AZ2, PLAT, MEDAG, FXYD4, CD300LF, PDE1C, GSDME, TAP1, VSIR, PLCG2, ANKRD9, MYO1G, PARVG, TRIB2, HLA-DQB1, LPL, CHAC1, TIMP4, DCP1B, MSC, DRAM1, S1PR3, DSE, FNDC4, PIP4K2A, PHLDB2, ZNF317, HR, CDC42EP2, C1QC, TRIM29, CXCL10, TCIRG1, WWP2, NNMT, GJB3, RUNX2, SLIT1, CORO1A, EVI2A, FGD3, LAMA5, NFE2, TRAF1, IGFBP7, MCCC2, NXPE2, IGFBP5, NHLRC1, UBE2L6, CD80, SHH, MS4A10, HK3, HES1, FAM20C, STEAP3, CHST4, TLR2, LCK, MEFV, CCL11, PHEX, CRACDL, PRSS22, BCAT1, DOCK4, CSTA, DDC, CTPS1, RAB34, NLRP3, PTPN22, ACSM3, KIRREL1, DNAJB7, EMB, GAPT, SULF1, SPI1, CDYL2, PDGFRA, GNB4, GBP5, ARID5A, GLOD5, LAMC3, CCNB1IP1, RNF122, PTPN1, IL27RA, IYD, PHLPP1, CLIP4, FPR1, TPST1, PDE6A, IL11, CEMIP, DYSF, CD207, PLEKHO2, HOXA3, CCSER1, C1QB, LIMD2, SYNE2, AKT3, IL4R, UBTD1, RAMP3, ACSL4, LSR, EMILIN1, CSF2RB, PXDC1, P2RY13, ADAMTS3, SAMD14, NFAM1, LOXL1, NCKAP1L, PALS2, RUNX3, DOCK10, APBB1IP, FLT3, RGS5, PLA2G7, GIMAP4, ITIH3, SLAMF8, MTHFD2, HES2, GRB10, C1S, HCK, DKK3, CCR7, TGFB1, DBN1, GPR171, MCUB, CPA3, SEMA6B, FAM219A, BOC, NRG1, IL18R1, P4HB, TMEM236, C1orf162, SERPINB2, DENND5A, KLHL24, DUSP2, RASSF4, CYBB, MXRA8, SP3, SH3BGR, TNFRSF1A, TRPM6, CACNA2D1, ZNF608, GALM, FAHD1, PHF11, CLEC4A, LHFPL6, IRF5, UNC13B, BCL6, VCAM1, SNRPN, FKBP11, ARHGEF17, SAA1, CCR1, NUS1, FAM184B, EDNRB, CD93, IL17RE, CKAP4, UNC93B1, MNX1, MAP7D1, NFKB2, KCNJ8, ADAMTS4, PAPLN, PLIN5, PI15, PCBP3, SKAP1, ADCY4, SCNN1A, SLC4A11, MLKL, PEA15, BCAR3, ADAMTSL4, P3H3, TMEM53, SLA, SELL, CLCF1, FSCN1, MFSD12, NOS2, FAM171A1, LAYN, LAMB1, SLC7A6, NEB, TPBG, BATF, RHOBTB1, MSN, RILPL2, NLGN2, BATF3, RASGRP4, PACSIN1, ICOS, FAM8A1, SCIMP, PALMD, GLIS2, IL33R, MPZL2, LY9, PPARGC1A, CEBPD, CTSC, KCNN3, CCL21, MCTP1, STAT2, TXK, PDPN, HDC, FRG1, ATP10D, SLC39A6, C1QTNF5, ADAMTS2, VCAN, PCSK1, STAT3, SPN, SH2D3C, LST1, CD4, DZIP1L, CDKL5, PSMB9, GRINA, SLC16A11, RAPGEFL1, MOV10, ANGPTL7, CYP7B1, FAM171A2, TINAG, IPCEF1, TMEM158, FCER1G, C3orf70, AVL9, ME1, SERINC5, CLEC6A, ANXA5, DHRS4, SORL1, AP5M1, S100A8, EVPL, IL1A, LAIR1, KBTBD3, DENND4B, GCNT1, MAP4K1, KCNJ15, TMEM26, SLC8B1, IQCH, KAT6B, GGH, BTBD8, FRY, SEMA4G, ETV5, UBASH3B, ZBTB46, GNAI2, DNM1, BRSK1, PHACTR1, CLCA1, TMEM117, IDO1, MARCHF1, ANTXR1, CSGALNACT1, PER3, CXCR2, RAP2C, NAMPT, TSPAN11, KLHDC9, TSTD1, CLEC2D, CPXM1, C9orf152, SAA2-SAA4, ACTB, CD47, RAB11FIP4, AXIN2, KIF26B, F5, DNAJC10, STAT4, THEMIS, TMEM108, SLC1A4, IL12RB1, PPP1R16B, SLC16A12, CDC50B, VIPR1, ADGRA3, MGAT4A, FBXL3, SNX5, MILR1, APLP2, PDIA6, TNFAIP2, PRF1, RTN4RL2, MYO5A, ZCCHC24, PLXNC1, TM4SF1, DOCK11, CCDC171, CA8, PMEPA1, PLOD3, ADAM8, SYNPO, FGF10, B3GNT7, COBL, PIK3CD, CHST11, PRUNE2, OR51E1, GIGYF2, LOX, CS, SLC1A3, SORBS2, TGFBI, STAT1, IFNAR2, SCML2, DTX3L, CKMT1B, PSTPIP1, CYTH4, LRRC32, TACSTD2, CD3D, FZD7, RPL36A, CD44, SDK1, ARID3A, CNTD1, ADAM9, SLCO3A1, KCNK13, HKDC1, AMPH, CFAP69, PSAP, TTC7B, COL5A3, DOCK2, CMAS, ARHGAP25, ADAMTS5, CXCL6, TDRP, PLCB3, DMBT1, ZFP64, PTPRC, TTR, EMILIN2, ITGB8, MTARC2, ARHGAP9, RBMS3, RASIP1, DEGS1, FHL3, JAK3, DNAJC6, SLC20A1, TST, FFAR2, APOE, SLC25A48, AIF1, GPRC5B, RHOH, GBP2, C19orf38, MEX3B, ENTPD1, IBTK, SLC36A4, CYGB, WDTC1, SHPK, TNFAIP8, HSBP1L1, IL2RA, RGS4, MUC4, KLHL17, CHRDL2, CA4, MMP19, HLX, BEST2, IL18BP, SELP, RTP4, ZNF787, GGT6, SLC6A4, CKMT2, PIF1, TBC1D1, ARHGEF6, LAMC2, CFP, EPM2A, SGIP1, MAP3K8, RASSF5, CCL7, AK3, ECSCR, P2RY10, B4GALNT3, SIAE, DBT, ADGRG3, TTC9, ZDBF2, ENPP3, GPR18, HP, LRRC19, RND1, OVOL2, CRMP1, ARPC1B, FPR2, ARHGDIB, CD274, RAP2B, UBD, TSPAN4, CD86, IFI44, ICAM1, BCL2A1, CXCL11, OGFRL1, HOXB13, CBARP, ENDOV, CDK14, CCDC32, PTGS2, PTGER2, RNF152, TINCR, PLLP, FAM110D, TM6SF2, CALHM6, B3GNT9, EVC2, ATP7B, DPP4, DEPTOR, IL17C, HYKK, ST8SIA5, GLP2R, ALKBH7, USP35, ARAP3, SLFN5, AKAP9, CLEC5A, PARP14, INHBB, ADAMTS7, TBX21, RAC2, SLC8A1, RNF24, CTDP1, RAPGEF4, GALNT2, ADAMTS1, CYP1B1, SLC7A7, CTLA4, CSF3R, HCAR3, CHI3L1, TRAK1, STMN3, METTL26, KLB, TREML2, SPHK1, PTGFR, EEF2K, PLEKHF2, ALPK2, ELL3, SPNS2, PPM1J, MDFI, C1QA, RDH10, SYDE1, DEF6, OLFM1, SOD3, APBA2, CMKLR1, IL2RB, FAM78A, P3H1, TUBA1A, TMEM168, NCF4, GBP6, FASLG, HHIPL1, HOXB4, MAPK11, ITGB7, TLR8, ZC3H12A, SERPINA3, ARHGAP45, PPP1R3B, PFKFB3, TSPAN7, APOL6, NIT2, CHPT1, CD300C, CRIP1, RIMS4, STX1A, TUBB3, TBX3, PDGFB, PHYHD1, NFKBIE, IL10RA, SEMA7A, DMKN, FRRS1, WDFY4, SV2A, PRKAB2, THBS4, PIK3R5, ATP11A, EVI2B, BTK, PDE7B, SNTB2, CASP8, ABTB2, LYN, HS3ST3B1, CTSB, S100A11, RELT, NOD2, TOGARAM2, BIN2, B2M, SOCS3, REPIN1, NEO1, LRRC25, HK2, CHL1, FAM3A, RCAN2, LGI2, CLEC7A, IRF7, CYRIA, MKKS, MYB, HEG1, TMOD2, MDFIC, LRG1, CEND1, PDCD1LG2, C11orf96, SLC7A11, SLC39A5, LY6E, GMDS, IFFO1, CEBPB, OLR1, ADGRF5, FGFR1, SSBP3, CYP4V2, IL31RA, SH2D2A, NMNAT3, DOK2, SRPX2, CA5B, IL1R1, OSGIN1, MX1, PARP8, PLEKHG2, ZAP70, DUOX1, RHBDL2, CD200, TNFSF13B, FGFRL1, KCNG1, SLCO5A1, FMC1, CHIT1, C4B, APCDD1, PIM1, COQ8A, ADM, AQP8, NEK5, LIMK1, SRGN, FYN, LPGAT1, HIP1, GGT5, CIITA, SLC35A3, ABCG4, CD52, CYBA, SHC4, SCEL, FMNL2, FLI1, TUBB2B, GPR68, PHLPP2, MAG, EHD1, TGM2, KCNA5, FAM222A, ARL4C, FAM167B, NEIL2, RIPOR2, CXCL9, PLIN2, WFDC12, YBX2, FOXP2, SASH3, PDCD4, GRK3, CTTNBP2, RBMS1, ADAM12, ITIH4, KDELR3, PARD3B, STIM1, SNX15, SLC12A4, RETSAT, SERP1, CSF3, IRF1, IDO2, IL1B, SYT12, VMA22, SELE, PKDCC, FCRLB, AKNA, PLA2G2D, ARHGAP23, FAM3D, SLC15A3, LARP6, CYYR1, ATP2C1, SLC6A7, GSTO2, CDH5, NRROS, TEAD4, NPY1R, ITGAV, PITPNM1, ANGPTL4, SH2B2, WAS, SPRY2, INPP5D, SEC24D, ALDH1A2, PLCD1, CD300LB, ESM1, ESAM, GRIP2, RASGRP1, RUBCNL, GEM, NEK6, HOXA13, PIK3AP1, LY86, YPEL2, PLAUR, ZDHHC18, CDH2, PDK2, UNC13D, ACAP1, PRRG1, ITGAL, PLA2G10, FES, SLC43A3, ARRB2, AP1M1, DYNC1LI2, CRELD2, STING1, MANF, SLC6A12, PKDREJ, ERC2, PLEKHH1, AJUBA, MSRB2, SMOX, AGTPBP1, ADCY3, COL4A1, IL16, HSPA5, PLA2G2A, FMO3, SLC44A1, PTPN3, LIX1L, PSMB8, TNFRSF8, PSME1, ADRA2A, ATP12A, ADAP2, EPOP, BST2, MMP25, PDP2, BEND4, XDH, SCPEP1, MMP12, COL4A2, QKI, LMCD1, ZNF551, ACKR1, EID3, LCP1, LAG3, CXCL13, PLA1A, NCOA7, CSF1R, LTBP2, GPC1, SIPA1L3, CD48, DUOXA2, TRIP6, PREX1, PNLIPRP1, CARMIL2, SIRT5, SLC22A17, RYBP, TNFRSF1B, SLPI, HLA-DMA, SLC16A1, MAP1S, STX2, ALDH1L2, RBP2, C21orf91, CRLF2, SLC26A2, SMOC1, TIFAB, ADGRF1, IGSF9, TRPS1, FAM117A, ADGRG5, STC2, TTPA, CCR3, PPP1R18, CD84, IGSF6, GRIN3A, ALPL, VWA3B, XBP1, GRAMD1A, MVD, KAZALD1, CLSTN3, RAB3C, CH25H, HRH2, ITGAX, UBXN10, CHP2, BCKDHB, KRTCAP2, NCF1, UBASH3A, TRO, BTN1A1, MESP2, LYZ, STOM, GARS1, LAMC1, C1R, WIPF1, RIPK2, ARHGAP24, DISC1, TAP2, MAP9, AFG3L2, ENTPD3, CCL22, CMTM4, ADORA1, MNDA, ZNF623, TM6SF1, TMCC2, MAPK10, LRRC4, COL18A1, GPR141, MYO1B, NCKAP5L, INPP1, NSG1, LCP2, TRPA1, SLC39A10, ADH1C, CHRD, TACC2, OLFML2B, NPL, FURIN, NRAP, CCR2, PI16, CD7, CRISPLD2, MSH3, TMC5, MUC16, FANCC, TRAFD1, SRXN1, LAMA4, ITK, CASD1, PKIG, KIF3C, RHBDL3, ABHD5, MFNG, BCO1, RSPO3, DOK3, CCR5, TNFRSF11B, ZBP1, PKP4, COL27A1, PLSCR1, NDUFA1, ST3GAL5, SLC7A5, VIPR2, CCL4, ST8SIA1, RPS6KA4, MYLIP, LRRC8C, LTF, SLC25A3, RPS6KA5, HILPDA, FOXP3, FCGR1A, CTHRC1, FMNL3, G0S2, PDE4B, IL10, CLEC4E, MORN2, BMERB1, C8G, PGF, EXPH5, CNRIP1, CPT1C, TEN1, SERPING1, OAS2, STARD8, MCEMP1, RIN2, RINL, PLEK, SEMA4D, DMWD, MRC1, GDPD1, KCNK10, ATP13A4, CLIC5, HYOU1, EBPL, GSAP, SYT11, APPL2, MADCAM1, CD163, CD74, CTNNAL1, BICC1, KLF4, UCHL1, OAS3, PRG4, CD9, PPP3CC, SDC4, SPARC, ADGRE1, SFXN5, TRPV2, TNFRSF9, PRNP, RASGEF1A, SLC5A3, FGFR3, TNNC2, DPEP2, TRIM15, RFTN1, GREM1, LY6D, C3, RAB8B, RASAL3, IKZF4, PDE11A, SLC2A6, KRAS, IL21R, BOLA1, SPOCK2, B3GALNT1, GJA1, ZEB2, HGF, CCDC88B, ZNFX1, DOK4, PLCB2, FAM163A, MRC2, RASSF2, RGL1, NAP1L5, CSF2RA, TRIM40, PTPN7, TRAF3IP3, DSG3, SYNGAP1, AOC1, FAIM2, OSM, KLHL6, CNN2, C18orf54, JAG2, BHLHE22, NKG7, DNM3, TNIP3, ENO2, FZD4, GZMB, SNX20, ENG, OLFM4, ARHGAP15, PAPPA, DACT2, BMP7, C2, RHOJ, TMEM52, C3AR1, BASP1, JADE2, C3orf85, TPM1, PBLD, GPRIN1, SH3BP2, CEP63, ADGRG6, AARS1, SLC37A2, TMTC1, RSPO1, ABCA12, RIDA, TLDC2, ASNS, RIMKLB, CISH, SLC11A1, DNAAF9, SERPINI1, CCL2, TIMP1, SRGAP1, SOX5, RHOD, FOXA2, BGN, TSHZ1, CHDH, CNTNAP1, SERF1B, OPHN1, PRICKLE1, LRRC4B, PPFIA4, PARVB, ACAT1, GNG2, ALOX5, TAX1BP3, DCN, KMO, NALF1, IL12RB2, TLL1, ADD3, TRPV3, LATS2, HINT1, IL22, NDRG3, TPBGL, IRAK3, FBXW7, GIMAP7, KDM1B, VWA1, MMP14, CSF1, ST3GAL1, SLC36A1, PRKCQ, CYFIP2, TNC, CTSK, NOS3, PGLYRP1, RENBP, ABAT, NRXN3, HSD11B1, LBP, SERPINE2, DCST2, PSAT1, CD38, DUOX2, FERMT3, IL6ST, PAQR4, KLF3, SLC4A8, C1GALT1, IL6, TLE1, SYTL3, CCDC134, NT5DC2, LTBP3, TNFSF14, MCHR1, TXNDC16, IL17A, RCN1, PADI4, GAL, ITGB2, TMEM273, THNSL2, SLC45A1, ALOX5AP, EBF3, SULF2, CCN4, SCRN3, RNF138, S100A9, CHSY1, PRDX6, SPP1, OSMR, MMP7, SV2B, PDGFC, KIF21A, POU2F2, MMP3, PRR15, STX11, TNNI1, CLEC4D, SEPTIN1, NLRC3, SLC16A6, PLVAP, C11orf24, PRDM1, ABO, PPIP5K2, ZMYND15, SLC46A1, CPM, TIPE2, TGM3, LCN2, NLRP12, MFSD2A, CALR, APLN, RCSD1, FDPS, IL18RAP, HAVCR2, DCAF4, PLCE1, ARHGAP29, PDCD1, FNIP2, APOBEC3H, RNF213, FZD10, MTRES1, IFI35, HAS1, WARS1, INHBA, LRRC31, CXCR6, AEBP1, FMO4, REL

Column: DataSheet9.XLSX-Total_same_dir_mouse_human-symbol_x
Caption: Click here for additional data file
Genes (1404): IL6ST, OSM, HEG1, PMEPA1, ALPK2, DCP1B, MYO5A, PLAT, RAB11FIP4, MESP2, NCKAP1L, UBASH3B, SCRN3, OLR1, PI16, TSPAN7, EMB, PTGS2, KCNAB2, NUCB2, UBXN10, TRIP6, PLIN2, HCAR3, S1PR3, CCL22, MMP7, PIK3AP1, IL12RB2, DSE, RAC2, LAMB1, FZD10, GPC1, GRIN3A, TIPE2, WTIP, LCK, UBASH3A, CIITA, TAX1BP3, PKP4, CD48, SLC11A1, PLCE1, AP5M1, SLC4A8, YPEL2, RASGEF1A, KLHL6, CLEC4E, PLA2G2D, PRDX6, NLGN2, CCDC32, LAMC2, TNFAIP8, SRXN1, ADAP2, TNFRSF8, INPP1, CD300LF, ZBP1, FPR1, LOX, SLC39A10, CYGB, IL11, APOL6, CTSC, CSF1, MCEMP1, EDNRA, RND1, PLVAP, TLDC2, GMDS, CCDC88B, FAM222A, SLC26A3, TUBB3, HOXB2, NFKB2, NLRC5, FGFRL1, NNMT, PRDM1, EXPH5, FES, EVL, PHACTR1, BCAR3, PIK3R5, HCK, KIRREL1, FAM167B, GAPT, IL17C, EVPL, GSAP, SLC7A6, CLEC4D, P4HB, TNFRSF11B, GSTM4, FLT3, SYNE2, C1QC, THNSL2, CEBPD, LIX1L, ARHGAP15, AARS1, DHH, CTLA4, SLC25A3, MVD, GNAI2, TUBA1A, TRPA1, CHAC1, TNFAIP2, FGR, IGFBP7, GPR65, FAHD1, CCL4, CXCL9, ADAMTS7, CD9, SYNGAP1, TBC1D1, MPEG1, FAM163A, PHF11, ARID3A, SEMA4G, DNM1, MCHR1, TMEM52, SRGAP1, TBX21, OLFML2B, PDGFB, SLC6A4, SERPINB9, CMAS, SNX5, RNF43, STX11, WIPF1, PLA2G2A, PALMD, ZDBF2, CRISPLD2, WDTC1, KLF4, ADGRG6, GGT6, TUBB2A, COBL, CCL2, GNB4, BCAT1, ADAMTS12, KCNJ8, TLR2, ZFP64, BCKDHB, MTRES1, ENPP3, ERC2, MMP2, EOMES, ALDH1A3, GJA1, TC2N, MTARC2, RASGRF2, CACNA2D1, SHH, CCR7, TRPV1, B2M, PIF1, ST8SIA5, IL1A, MDK, RHOH, SLPI, STAT4, RSPO3, IL1R1, LGI2, PPP1R18, SLC1A4, SERINC5, HRH2, ZCCHC24, IL4R, DHRS9, SULF2, LRRC8C, THEMIS, APCDD1, SDK1, ATP13A4, FMNL3, HES1, SIPA1L3, FGFR3, RIMKLB, GRAMD1A, MGAT4A, WAS, BTN1A1, FAM3B, ZMYND15, C11orf24, MSN, LTBP2, MMD, ALDH1A2, RHOD, SERPINI1, DNM3, TDRP, KLHL17, HAVCR2, ACAT1, RGS4, TSPAN12, FAM171A2, CSF1R, BMP7, TGFBI, C1QTNF5, CD300LB, SNTB2, MEX3B, DTX3L, GPSM3, CA5B, C3orf85, CEMIP, WWP2, AKAP9, RPS6KA4, CFAP69, OGFRL1, IDO1, BRSK1, AK3, ABO, DEGS1, PDE7B, TNC, CLEC5A, CD47, RAP2C, SLA, FBXL3, C11orf96, TGM2, ARRB2, OLFM1, HIP1, JADE2, GREM1, ACSS2, HOXB4, UNC13D, SPRY2, CFAP54, PPP1R3B, SELL, RDH10, ITIH3, STX1A, SH3BGR, TSTD1, ASNS, RHBDL3, PDE6A, NOD2, KCNJ15, PFKFB3, MUC16, UNC93B1, LST1, CALR, CYBA, CXCL11, RELT, ITGB2, NIT2, RHBDF2, IL18BP, APLN, TPCN1, RUNX3, CSF3R, PLCB2, DYNC1LI2, RILPL2, ZAP70, PCSK1, GDPD1, IFIT2, CD38, TRPV2, IL2RB, SELE, SP3, NRCAM, SASH3, PRUNE2, IL17RE, FZD7, SV2B, SFXN5, MSC, CCL21, PKDCC, CYRIA, MFNG, PDE1C, ST3GAL5, HOXB13, SLC22A17, CEBPB, CCR1, COL3A1, SERPINE2, SLC7A7, CISH, OR51E1, MCTP1, AP1M1, STMN3, PITPNM1, VIM, ZNF623, ITGB7, VWA1, TNFRSF1A, SLC36A4, ADGRA3, DOK2, ITIH4, PER3, MSRB2, HAS1, RHBDL2, SKAP1, HGF, BGN, GZMB, ATF7IP2, ADGRF1, SLC6A6, RORC, RASSF2, DDC, RAB3C, TMEM108, TTC7B, FCGR3A, IL12RB1, KLK15, NCKAP5L, ENTPD1, ANTXR1, DSG3, PAPLN, ARHGEF6, AOC1, PXDC1, CLEC6A, EBF3, RNF122, PIM1, HLA-DQB1, ZNF551, INSIG2, KLHDC9, GRB10, SLFN5, TRAFD1, RASSF4, PHLPP2, ST8SIA1, ADCY3, TIMP1, SLC44A1, MTHFD2, USP35, PRNP, PSTPIP2, ALOX5AP, CHRD, PPARGC1A, ZNRF3, SAA2-SAA4, NUS1, CTTNBP2, TM6SF1, PDGFC, PLEKHF2, SEMA4D, HCLS1, CMTM4, ELL3, PLIN5, NKG7, IL16, PSAP, NEIL2, ARHGAP30, CSTA, KIF26B, HK3, LYZ, IRF5, TIFA, FBXW7, ACSL4, CYP1B1, STARD8, PARVG, ADGRG3, FPR2, DNAAF9, CD40, RAB8B, LRRC25, ADAMTS4, PDIA6, MNX1, NRP1, TPBGL, VCAM1, EDNRB, ADAMTS5, LCP2, PLCG2, IL21R, CNTNAP1, ATP7B, FSCN1, PROK2, ADAMTS6, SIRT5, TEAD4, RNF19B, RPS6KA5, SV2A, UCHL1, FRY, ZBTB46, PLXNC1, PARD3B, PLSCR1, TAP1, TGM3, ARHGAP25, LIMK1, FAM171A1, CASD1, S100A11, TNNI1, GNG2, NHLRC1, TRDMT1, DBT, C2, MAP7D1, NEO1, DPEP2, ADORA1, ACTB, PTPN22, VIPR2, INHBB, TREM1, RGS2, TSHZ1, EFEMP2, ADAMTS2, SSBP3, GGT5, DACT2, AFG3L2, PLOD3, NOS3, SPATA13, PLA1A, ADRA2A, ETV5, SLC1A3, CPM, BICC1, ELK3, SNX20, APBA2, BCL2A1, TNFRSF1B, LOXL1, SLC37A2, DUSP2, CASP8, SLC15A3, NXPE4, NPY1R, PLA2G7, FCGR1A, CTSB, IGFBP5, CDK14, SORL1, SLIT1, NMNAT3, CLCA1, SH3PXD2B, PHLPP1, MEDAG, CYTH4, APLP2, ARHGAP29, FXYD4, SLC8B1, C1orf162, VDR, KCNK10, GLOD5, CKMT1B, GFOD1, LRRC8B, TNIP3, LY86, TSPAN11, C3orf70, B3GNT9, SDC4, FNDC4, TRIM40, CKAP4, TACC2, SCNN1A, DOCK10, BTK, LAMC1, CTPS1, APOE, LPL, GBP6, EVI2A, CDKL5, ANGPTL7, C19orf38, COL27A1, SPARC, HHIPL1, IL10RA, ADGRG5, RIN2, SLC39A6, MX1, ABTB2, TIFAB, RUNX2, HYOU1, ADM, ADGRF5, SERPING1, CXCR2, FRG1, EBPL, IL18R1, PPP3CC, MMP25, MDFIC, MFSD2A, SULF1, CD84, PIK3CD, CYP4V2, KBTBD3, PSME1, DKK3, DIO2, PRR15, RFTN1, CD93, IFI35, PTGES, NT5DC2, FHIP1B, MS4A10, NAP1L5, IL27RA, ST3GAL1, REPIN1, LRRC32, PLEK, PLCB3, TNNC2, PGS1, GRIP2, DYSF, BOLA1, LBP, S100A9, SNX15, LIMD2, FMNL1, C4B, MILR1, SPP1, NLRC3, CXCL6, PSMB10, CD27, LPAR3, FGD3, SPI1, VNN1, CCN4, APPL2, SEC24D, PAPPA, CD3D, ANXA5, SORBS2, CELF2, SLC12A4, DOC2B, TINAG, SLC7A5, PTPN7, LATS2, FOXP2, DEF6, ATP11A, SRGN, STC2, MYO1B, MUC4, PEA15, CDYL2, RIDA, LAIR1, RUBCNL, PI15, CRACDL, SERF1B, AVL9, CCDC134, EEF2K, DNAJB7, GBP5, TRO, EID3, ACAP1, DPP4, LAMA5, PCBP3, SYNPO, CD163, SOCS3, PSMB9, SEPTIN1, F5, DHRS4, TUBB2B, GPR141, DENND4B, STOM, TMOD2, FNDC3B, AKNA, MAP4K1, PRRG1, ZDHHC18, GIGYF2, STAT1, GIMAP7, C9orf152, CRELD2, EHD1, GALM, TEN1, MMP19, C1QB, CXCL16, RASEF, CHRDL2, KRT80, OSGIN1, SIPA1, EVI2B, CNRIP1, CD207, FANCC, TTC9, SEMA4F, SLCO4A1, KDELR3, CD3G, PRKCQ, NCF1, PARP8, TMEM117, SERP1, IYD, H2AZ2, MACROD2, ARHGAP23, FKBP10, GLIS2, TPST1, MAN1C1, PTGFR, FAM20C, POU2F2, OAS2, WDFY4, PACSIN1, CREM, NEB, ATP2C2, EVC2, CA4, DRAM1, PSAT1, P2RY13, FMO3, PANK1, PRICKLE1, MMP9, TRPV3, CRIP1, AQP8, FASLG, SLCO5A1, PRF1, MYLIP, LRRC4, CLIP4, SLCO3A1, ADAMTSL4, SPN, ABAT, IQCH, TSGA10, SNRPN, BHLHE22, SYT12, SCML2, SPOPL, TDRD3, KIF3C, PDPN, PPFIA4, OAS3, DNAJC10, RRAGD, DCAF4, JAK3, GRINA, FMO4, TRAF3IP3, LAYN, FNIP2, MMP12, SLC16A6, TACSTD2, NRROS, GRK3, RSPO1, SPIRE1, CTNNAL1, COL4A1, SLC2A6, SH2B2, UNC13B, ABHD5, IPCEF1, RHOJ, CLEC2D, ACSM3, ADAM12, THEMIS2, PLEKHO2, NRG1, RPL36A, PLAUR, NFE2, DNAJC6, JAG2, TACR1, PDGFRA, RAP2B, CD200, CA2, KCNF1, CCR5, IRF7, MAG, PTGER2, CD74, STX2, PDE11A, CBARP, CHIT1, BST2, LAG3, TBC1D10C, CLIC5, HSD11B1, RNF138, HDC, LCP1, BEST2, B3GALNT1, TFEC, WFDC12, EMILIN2, MLKL, ENG, PARP14, MMP3, ME1, ELMO1, SLC20A1, DMKN, PDCD1, SLC8A1, NXPE2, CD274, FYB1, CARMIL2, PDP2, ARHGDIB, HILPDA, RAPGEFL1, DUOX1, SEMA6B, UBTD1, C1R, LRG1, TIMP4, MASP1, RAB34, MANF, RNF152, LCN2, IL33, DOCK4, ATP9A, IFFO1, INHBA, TLE1, GEM, DISC1, TST, ADH1C, VMA22, AGAP2, HINT1, TMCC2, SDF2L1, GSDME, SLC45A1, RAMP3, NUMBL, PTAFR, JAZF1, ADORA2A, ABCG4, TNFAIP6, PADI4, KCNG1, CLCF1, RTN4RL2, USP18, TLL1, SLC4A2, MXRA8, SLC16A1, ARAP3, GIMAP4, FOXP3, ALDH1L2, LTF, PNLIPRP1, TINCR, RASIP1, IL5RA, KAT6B, TRIM15, TREML2, MPZL2, CS, CCR2, MAP1S, CHST4, ADAM28, TMEM53, SOD3, ACOD1, MNDA, SERPINA3, CPXM1, HYKK, LYN, CYYR1, CLEC7A, SLC46A1, MORN2, IFNAR2, CNN2, DCST2, MAPK11, CA8, CD53, SELPLG, NAMPT, ICAM1, TMEM236, FYN, LAPTM5, MADCAM1, IBTK, STING1, TM6SF2, SH2D2A, CRMP1, P2RY10, TNFSF13B, SLC16A11, RBP2, PHYHD1, PKIG, HSPA5, CXCR6, ENPP5, YBX2, SH3BP2, TRPC4, FAM8A1, ZNFX1, AKAP12, CHL1, MEFV, BTBD8, HKDC1, ABCA12, LRRC4B, CGREF1, CD86, TRAK1, CALHM6, SCPEP1, MAOB, SAA1, ALOX5, MFSD12, BATF3, IL33R, BMERB1, FAM184B, CSF2RA, BIN2, TXNDC16, DMBT1, OPHN1, AJUBA, CYP7B1, HP, ADAMTS1, IL1B, RIMS4, CPA3, RCN1, IL6, CCNB1IP1, GCNT1, NFAM1, RASAL3, CEP63, PBLD, CTHRC1, AMPH, NEK6, OSMR, SLC16A2, C21orf91, MDFI, GJB3, TPBG, TCIRG1, KLF3, SLC6A7, TTR, CRLF2, ZEB2, STAT2, ATP12A, PHLDB2, REL, TPM1, PPIP5K2, GBP2, LSR, MKKS, VWA3B, CHDH, SLAMF8, PREX1, C18orf54, TOGARAM2, B4GALNT3, ATP10D, RYBP, GPR162, MYO1F, VIPR1, ENDOV, LAMA4, PIP4K2A, FMNL2, FAM117A, DMWD, CD3E, IGSF6, FAM3A, SOX5, ITGAM, MOV10, SPHK1, SLC25A37, NDRG3, SLC7A11, SEMA7A, IKZF4, CTSK, IRAK3, SLC5A3, CD4, INPP5D, VCAN, IDO2, PGF, LY6E, PDCD1LG2, TBX3, TSPAN4, TRPS1, TMC5, KIF21A, FAM3D, RASSF5, PHEX, CCL11, IL10, ZNF608, STIM1, C3AR1, CXCL13, IL31RA, PTPN1, GLP2R, ARPC1B, RBMS1, NALF1, ATP2C1, PRSS22, RNF183, IL2RA, CD300C, TMEM26, KRAS, TMEM168, KRTCAP2, G0S2, TMTC1, KAZALD1, SMOC1, RCSD1, AXIN2, SHC4, PLCD1, TRIM29, TNFRSF9, LARP6, FOXA2, PLEKHH1, TM4SF1, FFAR2, GPR18, PLAAT3, HSBP1L1, PAQR4, LPGAT1, LHFPL6, HOXA3, CCSER1, HS3ST3B1, GSTO2, CHST11, ICOS, CCDC171, RASGRP1, KLB, SRPX2, IL7R, DBN1, EPOP, DUOXA2, APOBEC3H, ZC3H12A, SGIP1, HES2, P3H1, ESM1, STEAP4, FBXO2, GPRIN1, ARHGAP24, FCER1G, NLRP3, PDCD4, BOC, IL17A, FRRS1, IL18RAP, ITGB8, PLA2G10, IFI44, RENBP, DOK3, ALPL, ANKRD9, NSG1, LMCD1, ARHGEF17, APBB1IP, NRAP, COL5A3, ECSCR, C8G, LY9, NAAA, ADD3, MCCC2, TRAF1, C1S, FAIM2, KLHL24, EPM2A, GPR171, BCL6, C5AR1, SYTL3, FDPS, CYSLTR1, STAT3, FAM110D, DOK4, BASP1, ZNF704, ARL4C, ITGAX, COQ8A, NEK5, PTGIR, AKT3, ABCC9, PKDREJ, MAP3K8, XBP1, VSIR, XDH, THBS4, DOCK11, MAPK10, ADAM9, DENND5A, MCUB, PDK2, PSMB8, WARS1, TNFSF14, A2M, FAM219A, GALNT2, RBMS3, LAMC3, FGFR1, IRF1, SLC36A1, DZIP1L, SLC26A2, LRRC31, RGS5, RGL1, SMOX, OVOL2, PLEKHG2, ARHGAP18, SERPINB2, KCNA5, OLFM4, CEND1, ENO2, LY6D, CD244, LTBP3, PDE4B, CHI3L1, PLXND1, ITGAL, NCF4, PSTPIP1, BATF, AIF1, NFKBIE, ADAM8, TTLL6, GGH, ADGRE1, BEND4, STEAP3, ENTPD3, SAMD14, SCIMP, CSF3, SIAE, DEPTOR, PARVB, SAMSN1, ALKBH7, ARHGEF37, NPR1, CLEC4A, KCNN3, ZNF787, PTPN3, CD52, LRRC19, QKI, CDH5, RIPOR2, METTL26, SCEL, CSF2RB, CFP, SLC39A5, SPOCK2, IGSF9, CHSY1, HLA-DMA, FAM78A, NDRG2, NCOA7, ITGA2, P3H3, DUOX2, TXK, CNTD1, RAPGEF4, AEBP1, HOXA13, SOCS1, NLRP12, CDH2, SYDE1, S100A8, PRG4, CH25H, C1QA, RINL, ZNF317, SPATS2, CDC42EP2, GPRC5B, SYT11, TTPA, COL4A2, SH2D3C, COL5A2, EDN1, CD80, AGTPBP1, FERMT3, TMEM273, DOCK2, RCAN2, CKMT2, FURIN, RASGRP4, FMC1, UBE2L6, EHD3, FZD4, SELP, GAL, NAALADL1, CXCL10, COL18A1, MARCHF1, FLI1, LRP8, MMP14, ITK, PGLYRP1, ADAMTS3, CHP2, PTPRC, CPT1C, C1GALT1, RETSAT, PRKAB2, ITGAV, CLSTN3, ARHGAP9, RTP4, MAP9, HDAC7, MGP, TRPM6, CMKLR1, HLX, MRC1, HK2, CYBB, PPP1R16B, PPM1J, CD7, CYFIP2, SLC25A48, MSH3, IL22, C3, CSGALNACT1, FHL3, KCNK13, SEC61A1, CCR3, ANGPTL4, EMILIN1, TLR8, FKBP11, CAMK1D, NFKBIZ, TYROBP, RIPK2, RHOBTB1, ZNF831, NOS2, SLC6A12, ARID5A, BCO1, SLC4A4, HR, CDC50B, BCL2L14, KDM1B, UBD, CORO1A, RNF24, PDE10A, MYB, FCRLB, SLC16A12, TMEM158, B3GNT7, CCL7, GPR68, MYO1G, ADCY4, NDUFA1, KMO, PLLP, FGF10, SLC43A3, TAP2, CD44, ARHGAP45, CTDP1, GABRE, ACKR1, CHPT1, ESAM, NRXN3, DCN, SLC4A11, NCCRP1, SHPK, TRIB2, NPL, SLC35A3, KIF21B
